Paper: PMC9085232
Source: Rummagene, which extracts columns of genes from supplementary tables. Genes are given as human symbols even where the study used another organism, and not in the table's order.

Column: aging-14-204018-s001.xlsx-up_OA_vs_FNF-Unnamed_13
Caption: 11 circRNAs were down-regulated and 101 circRNAs were up-regulated when compared to control tissues (**Supplementary Material**)
Genes (98): AFF3 ALDH1A2 ANKRD17 ANXA2 ARL15 ATF7IP ATG7 ATP2A2 AXIN1 BBS1 BORCS8-MEF2B C19orf18 CAPRIN1 CARM1 CASTOR2 CC2D1A CCSER2 CERS6 CNPY3 CRIM1 CSNK1E DCAF1 DDX17 DNAJB6 DNMT1 EIF2B3 ELP2 ERCC2 FAM120B FAM169A FLNB GON4L GPI GRB10 GRHPR GTF2I HADHA HECW2 IFNGR2 KAT7 KHDC4 L3MBTL2 LRCH3 MARCHF1 MCU MSI2 MTHFD1L MYO10 MYO9B NASP NOL10 NRF1 PCNX1 PICALM PLCD3 PLPP4 POLE POLR3C PPP1R12A PRB4 PRKCB PRKCI PRRC2C PTPRA PWP2 PXYLP1 RASAL2 RBMS3 RNF10 RPS6KA1 RTN4 SAMD11 SCNM1 SETD2 SFMBT1 SLC1A5 SLC35D4 SLC38A10 SLIT3 SOX13 SPIDR SRSF5 STRBP TADA2A TBCK TM7SF3 TPCN1 TPRA1 TRIP13 TXN2 UCK2 UNK VDAC2 VWA8 ZDHHC4 ZMYM2 ZNF516 ZNF559

Column: aging-14-204018-s001.xlsx-down_OA_vs_FNF-Unnamed_13
Caption: 11 circRNAs were down-regulated and 101 circRNAs were up-regulated when compared to control tissues (**Supplementary Material**)
Genes (10): BUB1B CASK FBN3 GADD45A LPP PCBP2 POLA2 TCOF1 TNFRSF19 WAC
